Gene lists read by software from the paper's tables and supplementary files (Rummagene). Names were converted to human gene symbols, whatever the organism studied; row order is not kept.

Genes (5): CXCL13 GZMB IL17A MMP1 SDC1
Column: jjaf062_suppl_supplementary_tables_s1-s12_figures_s1-s7.docx-9-Unnamed_0

Paper: PMC12086997
